Gene lists read by software from the paper's tables and supplementary files (Rummagene). Names were converted to human gene symbols, whatever the organism studied; row order is not kept.

Genes (44): ADAM8 ARHGAP33 BCL3 BTG3 CFB CKAP4 COL6A1 CRABP2 CYBA CYP3A4 DNAJC12 DYRK4 EREG FKBP10 GFPT2 H1-4 IL34 IQSEC3 KCTD17 KDELR3 KRT19 LOXL2 LRG1 MMP14 MTMR7 NCAM1 NICOL1 NME4 PADI3 PCBP3 PIGZ PLAU PLOD2 RCN3 RGS19 SAA1 SAA2 SERPINA3 SOCS3 TBX4 TMEM45A TPRG1 UCK2 WT1
Column: 12943_2021_1416_MOESM12_ESM.xls-suppl_table_2_-_finalSign_TCGAval-gene
Caption: and if the hazard ratio (HR) was consistent with the differential expression (Supplementary Table S**2**)  Additional file 12: Supplementary Table S2

Paper: PMC8527701
